Paper: PMC9593246
Gene lists read by software from the paper's tables and supplementary files (Rummagene). Names were converted to human gene symbols, whatever the organism studied; row order is not kept.

Column: main.nxml--Human_ortholog
Genes (37): AARS1, AARS2, CARS1, CARS2, DARS1, DARS2, EARS2, EPRS1, FARS2, FARSA, FARSB, GARS1, HARS1, HARS2, IARS1, IARS2, KARS1, LARS1, LARS2, MARS1, MARS2, NARS1, NARS2, PARS2, QARS1, RARS1, RARS2, SARS1, SARS2, TARS1, TARS2, VARS1, VARS2, WARS1, WARS2, YARS1, YARS2
